Paper: PMC11846197 (part 2 of 3)
Source: Rummagene, which extracts columns of genes from supplementary tables. Genes are given as human symbols even where the study used another organism, and not in the table's order.

Column: 12864_2025_11364_MOESM1_ESM.xlsx-Table_S2-Unnamed_98
Genes (17): ATL1, CAV1, CCR5, GLE1, LAMA1, OBSCN, PCTP, PDCL, PIK3CA, PLK1, PRKACA, PSMA2, RAPGEF2, RCL1, SLC38A4, SPDL1, YWHAG

Column: 12864_2025_11364_MOESM1_ESM.xlsx-Table_S2-Unnamed_99
Genes (18): CAPN3, CCRL2, CDK5R1, CPE, GH1, GHSR, GNG3, GPM6A, IL5, LIN52, MYL12A, PIK3CA, PPARD, RAC2, RMDN3, SLC39A12, TARBP2, WASL

Column: 12864_2025_11364_MOESM1_ESM.xlsx-Table_S2-Unnamed_100
Genes (17): ACACA, ACVR1C, ANKRD54, AQP1, CAPN3, COPB1, GNG7, LAMC1, PDCL, PSMD11, PSME1, RIPK2, RMDN3, SCARB1, SLC1A2, VIM, WNT16

Column: 12864_2025_11364_MOESM1_ESM.xlsx-Table_S2-Unnamed_101
Genes (17): CITED2, FIS1, FOXO1, GABRB1, HMGN3, IL5, KIZ, LAMB1, PANK3, PDE1A, PSME2, RDX, RIPK2, RNF20, STX7, TGFBR1, TRAF6

Column: 12864_2025_11364_MOESM1_ESM.xlsx-Table_S2-Unnamed_102
Genes (17): ABCG2, ARL6, BABAM2, CITED2, COX15, FBLN5, GFM2, LIN7B, NAPB, NOS2, PRLR, SFRP1, SIAH2, TACR1, TNK2, TRAF6, TUBGCP3

Column: 12864_2025_11364_MOESM1_ESM.xlsx-Table_S2-Unnamed_103
Genes (15): AQP1, CDC42EP2, CEP43, CFDP1, DPYSL5, EXOSC2, EYA2, GCG, ITGB1, LDLR, MIF, MIS18A, OR4C6, SLC4A7, TRAF6

Column: 12864_2025_11364_MOESM1_ESM.xlsx-Table_S2-Unnamed_104
Genes (16): ACTA2, ATP6V0A2, CAV1, CCN2, CDK5R1, ERMN, EYA2, GSTA4, H1-1, KLHL20, MEF2C, PPARG, PSMB2, RAMP3, RHOT1, SNX27

Column: 12864_2025_11364_MOESM1_ESM.xlsx-Table_S2-Unnamed_105
Genes (16): ATP6V0A2, AVPR1B, CCKBR, CRIP1, FAS, FOXO1, MYDGF, NR5A1, PIK3CA, PPP2R2A, PRKACA, PRPF19, RDX, RHOT1, SHMT1, WNT3A

Column: 12864_2025_11364_MOESM1_ESM.xlsx-Table_S2-Unnamed_106
Genes (17): ADAMTS2, CIB1, CMTM8, CPE, CRIP1, CRTC2, GABARAPL2, ITGB1, L1CAM, LUC7L3, OR6S1, PRKACA, PSMC1, RB1, RMDN3, SLC24A4, SLC2A5

Column: 12864_2025_11364_MOESM1_ESM.xlsx-Table_S2-Unnamed_107
Genes (16): ANK3, ATP8A1, CMKLR1, DOK1, DOLK, EMP2, FOXP1, GPM6A, ITGB1, PRDM6, PRKAR2A, RB1, STX7, TCF7L2, TMEM231, URI1

Column: 12864_2025_11364_MOESM1_ESM.xlsx-Table_S2-Unnamed_108
Genes (15): ABCA10, DGAT2, ELP3, FZD10, KCTD5, LIF, LIN7B, PLCG1, PPARG, PSMD11, RBPJ, RIPK2, URI1, VIP, YWHAG

Column: 12864_2025_11364_MOESM1_ESM.xlsx-Table_S2-Unnamed_109
Genes (16): BAP1, CCND2, CDC42, CITED2, CYBA, DAGLB, EBF1, FGFR1, GNB1, OSM, PPARG, PPIF, RDX, SAR1A, SLC9A4, STK4

Column: 12864_2025_11364_MOESM1_ESM.xlsx-Table_S2-Unnamed_110
Genes (15): ADCY8, ARL6, ENTR1, IFNAR2, MIF, NCK2, NME2, PPIF, RAC1, RAPGEF2, RDX, SNX27, TRAF6, UCHL1, WNT16

Column: 12864_2025_11364_MOESM1_ESM.xlsx-Table_S2-Unnamed_111
Genes (16): ADCY7, ARL6, ASPN, C1D, CCR5, EYA2, ITGA5, MEF2C, MIS18A, NME2, NR5A1, PLA2G4A, REC8, RPS6KA3, TGFBR1, USP20

Column: 12864_2025_11364_MOESM1_ESM.xlsx-Table_S2-Unnamed_112
Genes (16): ACTA2, ATG3, C1D, CAV1, CEP76, EDN1, FZD8, GPR39, ISCA1, MEF2C, MESD, MIS18A, NSRP1, RAB21, RHOT1, SLC6A2

Column: 12864_2025_11364_MOESM1_ESM.xlsx-Table_S2-Unnamed_113
Genes (16): ABCD1, ATG3, CRIP1, DCTN6, FAS, FGF16, GABARAPL2, GDF1, GH1, GHR, GPR68, HJURP, KNG1, MKNK1, PRDX5, RAPGEF2

Column: 12864_2025_11364_MOESM1_ESM.xlsx-Table_S2-Unnamed_114
Genes (16): ACTA2, APP, ATP2C1, BSCL2, CHEK2, CSF1R, DUSP18, EDN1, EVL, GH1, HRH1, ITGB1, KRT17, LUC7L3, PSMG2, SLC29A4

Column: 12864_2025_11364_MOESM1_ESM.xlsx-Table_S2-Unnamed_115
Genes (16): ABCA4, C3, CAPN3, FAS, FOXO1, FOXP1, GCLM, GNG2, H2BC11, MT1A, PSMG2, RER1, RSRC1, TRIO, URI1, WNT9B

Column: 12864_2025_11364_MOESM1_ESM.xlsx-Table_S2-Unnamed_116
Genes (16): ACVR2B, CDC42, COL5A1, EGF, FGF2, GCLM, GTPBP8, HMOX2, KCTD5, LIN7A, LUC7L3, PPARG, PSMC6, RIPK2, TAAR6, TGFBR1

Column: 12864_2025_11364_MOESM1_ESM.xlsx-Table_S2-Unnamed_117
Genes (16): AGFG1, DAG1, ELMO2, GPR68, H2BC26, KCTD5, MAPK9, NEUROG3, PPIF, PRKAR2B, PTN, SAR1A, SLCO4A1, TGFBR1, XYLB, ZFYVE27

Column: 12864_2025_11364_MOESM1_ESM.xlsx-Table_S2-Unnamed_118
Genes (16): ATL1, CITED2, CKMT2, COPZ1, ELMO2, GCG, GDF6, HNF1B, ITGA3, MIF, NME2, RER1, RSF1, SAR1A, TFRC, WNT2

Column: 12864_2025_11364_MOESM1_ESM.xlsx-Table_S2-Unnamed_119
Genes (16): C1D, CER1, CKMT1B, COMMD1, GCG, GINS4, GTPBP10, HYAL2, ITGA2B, LIN7A, MIF, PSKH1, SLC30A7, SLC39A12, TRAF6, WNT7A

Column: 12864_2025_11364_MOESM1_ESM.xlsx-Table_S2-Unnamed_120
Genes (16): ACACA, ATG3, CEP120, CKMT1B, DAG1, DGKI, GATA3, IL5, MAPK1, MCM8, MED25, MEF2C, SLC22A7, ST3GAL6, TICAM1, VAC14

Column: 12864_2025_11364_MOESM1_ESM.xlsx-Table_S2-Unnamed_121
Genes (16): AQP4, BCL2, CAV1, CRIP1, FGF6, FSCN2, GH1, ISCA1, LSM14A, MAPK1, NTF3, OR5V1, ORC2, PRKACA, SMAD3, TICAM1

Column: 12864_2025_11364_MOESM1_ESM.xlsx-Table_S2-Unnamed_122
Genes (16): BLCAP, CCL19, CIB1, COPZ1, COX15, CSF3R, GET4, MAPK1, MRTO4, PCNT, PIK3CA, PSMG2, RAB11A, STIP1, TGFB1I1, URI1

Column: 12864_2025_11364_MOESM1_ESM.xlsx-Table_S2-Unnamed_123
Genes (16): ARF4, ATP8A1, BLCAP, CACNA1H, CCL21, CDC42EP2, EMP2, EPAS1, HTRA2, IL5, LIN54, NUP188, PPARG, RAPGEF2, UHRF1, WNT16

Column: 12864_2025_11364_MOESM1_ESM.xlsx-Table_S2-Unnamed_124
Genes (16): AMBN, ANAPC1, DGKB, EDN1, ELP3, FYTTD1, GCLM, HTRA2, KCNQ3, NKX3-1, NUP50, PPIF, PTGIS, RIPK2, SHMT1, SLC30A6

Column: 12864_2025_11364_MOESM1_ESM.xlsx-Table_S2-Unnamed_125
Genes (16): BANP, BCCIP, CAPN3, CRTC2, EGFR, FOXO1, GNB4, ITPR1, PRKACA, PSMC2, PTGIS, RSAD2, SLC44A2, SSTR2, STAT5B, TGFBR1

Column: 12864_2025_11364_MOESM1_ESM.xlsx-Table_S2-Unnamed_126
Genes (16): CIDEC, ELMO2, FGF2, GET4, GTPBP8, H2BC3, ITPR1, LTF, NR5A2, PLK1, RHOF, SLC7A6, SLU7, TMEM100, TRAF6, WNT3

Column: 12864_2025_11364_MOESM1_ESM.xlsx-Table_S2-Unnamed_127
Genes (16): ADCYAP1R1, AGFG1, ANAPC2, ATP5F1B, CAPN3, CDK5R1, CIDEC, CSNK2A2, FYTTD1, GCG, GH1, GTF2H2, MAP1LC3B, PIK3R5, PLCG1, SLC9A2

Column: 12864_2025_11364_MOESM1_ESM.xlsx-Table_S2-Unnamed_128
Genes (15): AGT, ARL6, ATL1, CAV1, CCN2, CSNK2A2, DDRGK1, GOT1, HMGN3, PROC, RSAD2, SEMA4D, SLC35C1, SSNA1, TGFB3

Column: 12864_2025_11364_MOESM1_ESM.xlsx-Table_S2-Unnamed_129
Genes (13): ACVR2B, AGFG1, C3AR1, CKMT1B, ELOB, IFT27, IMPA1, ITPR3, PRDX5, PROC, SLC39A10, SLC39A12, WNT16

Column: 12864_2025_11364_MOESM1_ESM.xlsx-Table_S2-Unnamed_130
Genes (13): AAK1, ACACA, CNTN6, DTNBP1, GAL, IKZF3, LAMB3, POLE4, PRDX5, SLC1A1, TAAR1, TGFBR1, TICAM1

Column: 12864_2025_11364_MOESM1_ESM.xlsx-Table_S2-Unnamed_131
Genes (13): AQP1, ATL1, CHI3L1, ELMO2, IKZF3, ITGAV, LSM14A, MAPK1, PAK6, PLK1, PPIF, RBPJ, TAAR5

Column: 12864_2025_11364_MOESM1_ESM.xlsx-Table_S2-Unnamed_132
Genes (13): ATP2B2, BLCAP, CASP8, CDK5R1, CHI3L1, COX15, CX3CR1, GCG, MFF, PLIN1, PPIP5K1, SLC39A12, TAAR2

Column: 12864_2025_11364_MOESM1_ESM.xlsx-Table_S2-Unnamed_133
Genes (13): ACACA, ARL6, CCN2, CDC42EP2, CLTC, FGF2, HTRA2, NME1, PDZK1, PPP1R15A, RASSF1, RGS6, SLC26A4

Column: 12864_2025_11364_MOESM1_ESM.xlsx-Table_S2-Unnamed_134
Genes (13): CLTA, CX3CR1, FGFR2, IFT27, KIZ, NME2, NSA2, PLCB1, POMC, PTGIS, RGS17, RNF34, SLC2A5

Column: 12864_2025_11364_MOESM1_ESM.xlsx-Table_S2-Unnamed_135
Genes (13): CIMAP3, GAL, ITGA3, ITPR1, LAMC1, LSM14A, PPP1R15A, RASGRF2, RSL1D1, SAR1A, SHMT1, SLC29A3, WNT4

Column: 12864_2025_11364_MOESM1_ESM.xlsx-Table_S2-Unnamed_136
Genes (13): ARHGEF3, BABAM2, CCND2, CD3E, CIDEC, CRTC2, FLT3LG, GFRA4, GNB1, MAPK1, MIF, RBPJ, RNF34

Column: 12864_2025_11364_MOESM1_ESM.xlsx-Table_S2-Unnamed_137
Genes (13): COX15, CSNK2A2, GH1, HTRA2, MFF, OR4C15, RSL1D1, SLC4A4, SLIT1, SLU7, SOCS3, STAT5B, VAPA

Column: 12864_2025_11364_MOESM1_ESM.xlsx-Table_S2-Unnamed_138
Genes (13): BPNT1, CD3E, CDC42EP2, GSTP1, ITGA9, LHCGR, MAP1LC3B, PDZK1, PROC, PTGIS, RBM5, SCAMP4, SLC3A1

Column: 12864_2025_11364_MOESM1_ESM.xlsx-Table_S2-Unnamed_139
Genes (13): ANKRD54, ARHGAP4, CEP120, ERMN, GDF6, ITGB1, LAMTOR2, PRDX5, RET, RPL11, SLC12A4, SOCS3, WNT16

Column: 12864_2025_11364_MOESM1_ESM.xlsx-Table_S2-Unnamed_140
Genes (13): AVPR2, CAV1, CIB1, CPLX3, DAD1, PPARG, PRDX5, RBM5, RXRA, SHMT1, SLC39A1, TGFBR1, ZNF746

Column: 12864_2025_11364_MOESM1_ESM.xlsx-Table_S2-Unnamed_141
Genes (12): APPL1, CHI3L1, CRTC2, GDF6, HNF4G, IKZF3, NMB, POMC, RAB11A, SLCO1B3, UACA, UQCRB

Column: 12864_2025_11364_MOESM1_ESM.xlsx-Table_S2-Unnamed_142
Genes (10): CCN2, CDC42, CHI3L1, DAD1, FGF2, GLI3, HYAL2, NXT2, SAR1A, SLU7

Column: 12864_2025_11364_MOESM1_ESM.xlsx-Table_S2-Unnamed_143
Genes (8): CKMT1B, CX3CR1, FGF2, MIF, PLA2G4A, SPX, STK40, UACA

Column: 12864_2025_11364_MOESM1_ESM.xlsx-Table_S2-Unnamed_144
Genes (8): CAPN3, CX3CR1, GATA3, GPR68, HYAL2, MEF2C, PLCB1, SOCS3

Column: 12864_2025_11364_MOESM1_ESM.xlsx-Table_S2-Unnamed_145
Genes (8): FGFBP1, GNG3, HMGN3, LMO3, PPP1R15A, RNF144B, STK40, VAPA

Column: 12864_2025_11364_MOESM1_ESM.xlsx-Table_S2-Unnamed_146
Genes (8): ANO4, CEP120, GATA3, NAGK, NTF3, OR10AG1, RNF34, ZC3H15

Column: 12864_2025_11364_MOESM1_ESM.xlsx-Table_S2-Unnamed_147
Genes (8): CIB1, FBP1, GHRH, MAPK1, OR5B2, RNF144B, RSL1D1, SOD1

Column: 12864_2025_11364_MOESM1_ESM.xlsx-Table_S2-Unnamed_148
Genes (8): ARF4, CD3E, FGD3, LSG1, NTF3, RAB11A, RAP1B, TEFM

Column: 12864_2025_11364_MOESM1_ESM.xlsx-Table_S2-Unnamed_149
Genes (8): CCR5, HYAL1, IER3IP1, OR5T1, SEC13, SOCS3, SOCS5, SOD1

Column: 12864_2025_11364_MOESM1_ESM.xlsx-Table_S2-Unnamed_150
Genes (8): ARF4, ARL2BP, EDN1, HYAL2, OR2W1, PNPLA2, PRDX2, RBM5

Column: 12864_2025_11364_MOESM1_ESM.xlsx-Table_S2-Unnamed_151
Genes (8): CAPN3, GATA3, GDF6, IER3IP1, LIF, NEFL, RAB5A, RAC2

Column: 12864_2025_11364_MOESM1_ESM.xlsx-Table_S2-Unnamed_152
Genes (8): CD3G, COPE, DAD1, EHD1, HMGN3, PRDX2, SDHAF2, SSTR3

Column: 12864_2025_11364_MOESM1_ESM.xlsx-Table_S2-Unnamed_153
Genes (8): GHRH, NEFL, NPFF, SLU7, STAT5B, TGFB1I1, UACA, UCHL1

Column: 12864_2025_11364_MOESM1_ESM.xlsx-Table_S2-Unnamed_154
Genes (8): AQP1, CD3G, CSNK2A2, GSTP1, HYAL2, OR2H1, RPL11, SOD1

Column: 12864_2025_11364_MOESM1_ESM.xlsx-Table_S2-Unnamed_155
Genes (8): CAV1, GADD45G, JUNB, LSG1, OR4C16, STAT5B, STK40, UCK1

Column: 12864_2025_11364_MOESM1_ESM.xlsx-Table_S2-Unnamed_156
Genes (8): GATA3, GPR158, GSTP1, LAMTOR2, LTF, OR5C1, POLR2M, PRDX2

Column: 12864_2025_11364_MOESM1_ESM.xlsx-Table_S2-Unnamed_157
Genes (8): CD63, CHI3L1, CLTC, COPE, GADD45G, OR1K1, RNF144B, SELENOS

Column: 12864_2025_11364_MOESM1_ESM.xlsx-Table_S2-Unnamed_158
Genes (8): C3, EMP2, JADE1, LTF, NMU, NTF3, SLU7, STAT5B

Column: 12864_2025_11364_MOESM1_ESM.xlsx-Table_S2-Unnamed_159
Genes (8): CLTA, FGF2, GLP1R, GSTP1, IGFBP3, NPVF, SELENOS, SOD1

Column: 12864_2025_11364_MOESM1_ESM.xlsx-Table_S2-Unnamed_160
Genes (8): ARF4, ARHGEF6, COL1A2, EDA, JADE1, PRKAR1A, RPL11, ZDHHC16

Column: 12864_2025_11364_MOESM1_ESM.xlsx-Table_S2-Unnamed_161
Genes (7): ATG4A, CAV1, IER3IP1, IGFBP3, LTF, NDUFS4, PRKACA

Column: 12864_2025_11364_MOESM1_ESM.xlsx-Table_S2-Unnamed_162
Genes (7): ADRA2B, GPR158, JUNB, OR52D1, SELENOS, ZDHHC16, ZFYVE27

Column: 12864_2025_11364_MOESM1_ESM.xlsx-Table_S2-Unnamed_163
Genes (5): CD3E, CLTC, ITPR3, KPNA7, PRDX2

Column: 12864_2025_11364_MOESM1_ESM.xlsx-Table_S2-Unnamed_165
Genes (5): ADCY7, CD3G, CLTA, SOCS3, TRAF6

Column: 12864_2025_11364_MOESM1_ESM.xlsx-Table_S2-Unnamed_166
Genes (5): CSRP3, EDA, GAL, HEXIM1, STAT5B

Column: 12864_2025_11364_MOESM1_ESM.xlsx-Table_S2-Unnamed_167
Genes (5): GSTP1, HEXIM2, HGS, OR1L1, ZFYVE27

Column: 12864_2025_11364_MOESM1_ESM.xlsx-Table_S2-Unnamed_168
Genes (5): GADD45G, GDF6, KPNA7, OR8S1, PLEKHA8

Column: 12864_2025_11364_MOESM1_ESM.xlsx-Table_S2-Unnamed_170
Genes (5): AAK1, CCL20, HYAL2, SELENOS, TRAF6

Column: 12864_2025_11364_MOESM1_ESM.xlsx-Table_S2-Unnamed_171
Genes (5): CSRP3, GALR3, ITGB1, JADE1, NPRL2

Column: 12864_2025_11364_MOESM1_ESM.xlsx-Table_S2-Unnamed_172
Genes (5): EYA2, IGFBP3, NTSR1, PPARG, STK40

Column: 12864_2025_11364_MOESM1_ESM.xlsx-Table_S2-Unnamed_173
Genes (5): HGS, NTF3, OR7D4, SPDL1, ZDHHC16

Column: 12864_2025_11364_MOESM1_ESM.xlsx-Table_S3-Unnamed_3
Genes (20): ALDH1A1, CASP9, CEP290, E2F8, ESR2, IRAK4, KCNIP3, LEP, MAP3K5, NDOR1, NOTCH2, PAFAH1B1, PPARGC1A, RAD21, RAP1A, SF3A1, SLC34A3, SRSF1, TUBB4B, TWF1

Column: 12864_2025_11364_MOESM1_ESM.xlsx-Table_S3-Unnamed_4
Genes (33): ADRA2A, ALDH1A2, APH1B, ASAP1, CAPRIN1, CASP7, CCNB1, CDK6, CEP290, DPP4, E2F8, ENO1, HES1, IFT46, IRAK4, MAPK10, MYD88, NOTCH2, NTRK2, NUMBL, PAFAH1B1, PLIN5, PPP1CB, RAD21, RAP1A, SDAD1, SLC24A3, SOS2, SRSF1, SULT1C4, THBS2, TUBB4B, TWF1

Column: 12864_2025_11364_MOESM1_ESM.xlsx-Table_S3-Unnamed_5
Genes (37): CAPN2, CAPZA2, CASP6, CASP7, CCNB1, CEP290, CNOT7, COP1, CYP4A22, CYP4B1, DPP4, E2F8, ESR2, HES1, HK1, IFT46, IRAK4, MAPK8, MICAL3, MYO10, NDUFS1, PAFAH1B1, PLCG2, PRKG1, PRL, RAP1A, RBFOX1, RPRM, SDAD1, SERPINF1, SERPINF2, SF3A1, SLC7A2, SNAP29, SOS2, TWF1, YWHAE

Column: 12864_2025_11364_MOESM1_ESM.xlsx-Table_S3-Unnamed_6
Genes (45): ABCC5, ADAM17, APH1B, ARHGAP15, BIRC2, CAPN2, CAPRIN1, CCNB1, CDK1, CENPH, CHMP4A, CLIP1, CYP3A4, E2F8, EDN2, GNAO1, GRM5, HNRNPF, IFT43, IFT46, KCNAB2, KCNIP3, LTBP2, MAPK1, MYD88, PAFAH1B1, PARP4, PLIN5, PPP1CB, PRKCE, PRKG1, PRL, PRPF19, PTH, RAC2, RPE65, SAMHD1, SCARB1, SERPINF1, SERPINF2, SF3A1, SOS2, SRSF1, TMSB4X, YWHAE

Column: 12864_2025_11364_MOESM1_ESM.xlsx-Table_S3-Unnamed_7
Genes (42): CAPRIN1, CAPZA2, CASP6, CASP7, CAVIN3, CCNB1, CDH18, CDK1, CEP250, CYP3A5, EI24, GAS2, GRM1, H1-8, HES1, IFT43, IFT46, KCNIP3, MEN1, NDUFS1, NOTCH1, NRXN3, NSRP1, PAFAH1B1, PLCG2, PPP1CB, PRKAB1, PRL, PRPF19, RAP1A, RPE65, RPRM, SDAD1, SIGMAR1, SLC34A2, SNAP29, SRSF1, SYNE2, TLR9, TMEM231, VIL1, WASF1

Column: 12864_2025_11364_MOESM1_ESM.xlsx-Table_S3-Unnamed_8
Genes (45): ADAM17, AKT3, ANG, CAMK2D, CAPRIN1, CCNB1, CDC50A, CDK1, CDK6, CYP3A4, DYNLRB1, E2F8, HES1, IFT43, MAPK8, MAT1A, NTM, NUMB, OIT3, PAFAH1B1, PBLD, PIK3R1, PPM1G, PRKD2, PRL, PRPF19, PTH, PYGM, RAP1A, RBBP8, RIPK1, RPRM, SAMHD1, SERPINF1, SLCO1C1, SNAP29, SNW1, STRADA, TJP1, TLR10, TMEM216, TMSB4X, TUBA8, TYROBP, YWHAE

Column: 12864_2025_11364_MOESM1_ESM.xlsx-Table_S3-Unnamed_9
Genes (45): ADCY5, BPTF, CAMK2D, CAPRIN1, CASP6, CCNB1, CDK1, CDK6, CENPH, CLK3, CNOT7, COX7A2L, CPAP, CREBBP, CYP46A1, EDNRB, FKBP9, FZD1, H1-8, HES1, IFT46, KCTD1, MICAL3, MT3, MTFR2, NFKB1, NME7, NTM, PBLD, PLK1, PRKCE, RBBP8, RBL2, RETSAT, RGS7, RPRM, SDAD1, SLC6A11, SNW1, STK4, SYT1, TMSB4X, UBE2C, WASF1, YWHAE

Column: 12864_2025_11364_MOESM1_ESM.xlsx-Table_S3-Unnamed_10
Genes (52): ABR, ADCY2, ANG, ATP6V0D1, BCL2, BMP3, CAMK2D, CAPN1, CAVIN3, CCL2, CCNB1, CCNE2, CDC50A, CDH13, CDK1, CENPH, CISD1, COP1, CPAP, EDNRB, EIF6, GABRB2, HES5, IFT43, IFT46, IKBKB, KNTC1, MEN1, MGST1, MYO10, NME7, NSRP1, PDGFD, PLK1, PPP1CB, PRL, PRPF19, SAMHD1, SDAD1, SERPINF2, SLC6A4, SNAP25, SNAP29, SNTA1, SNW1, SPEF1, STC1, UBE2C, UGT2A1, VAV3, WASF1, YWHAE

Column: 12864_2025_11364_MOESM1_ESM.xlsx-Table_S3-Unnamed_11
Genes (54): ATP1B3, CAPZA2, CAVIN3, CCNE2, CDC50A, CDK5R1, CENPH, CHCHD6, CHUK, CSNK1D, CYP1A1, DUSP10, EIF6, HK1, HMGB4, IFT43, IFT46, KCTD1, MAFG, MAPK10, MYD88, NME7, NUDT21, P2RX4, PAPSS2, PDGFD, PIK3C2G, PIK3R1, PLIN5, PLK1, PRIM2, PRL, PRPF19, PYGM, RBBP8, RBL2, RFNG, RPRM, SDHAF2, SLAIN2, SNTA1, SNW1, SRPX2, STEAP3, SYT1, THBS2, TMED10, TMEM231, TRPC4, TTLL1, TUBA8, UBE2C, UNC119, YWHAE

Column: 12864_2025_11364_MOESM1_ESM.xlsx-Table_S3-Unnamed_12
Genes (51): ABR, AKT3, ANG, ATR, BIRC2, CAMK2D, CAPN2, CAPZA2, CCNB1, CCNE2, CDC50A, CDK1, CDKN2D, CFAP20, CSNK1D, DNM2, EIF2B4, EIF6, GNG8, H1-8, KCNAB2, KNTC1, MAP3K14, MAPK10, MEF2A, MEN1, METTL15, MT3, MTFR2, MYD88, MYO10, NTM, NTRK3, OPRM1, PSPH, RASA1, SACK1D, SDCCAG8, SDHAF2, SLAIN2, SLC6A4, SNAP29, SNW1, SUCLA2, SULT4A1, TIRAP, TMEM231, TMSB4X, UBE2C, UGT1A6, YWHAE

Column: 12864_2025_11364_MOESM1_ESM.xlsx-Table_S3-Unnamed_13
Genes (54): ADCY5, ADH4, ANG, ARPC3, C7, CAMK2D, CAVIN3, CCL2, CCNB1, CEP250, CEP41, CHMP4A, CISD1, CLASP1, CNOT7, CXCL9, ETS1, FSCN2, GTSE1, GUCY1A1, H1-8, HEPACAM, MAP3K3, MAPK1, MICAL3, MT3, PCGF5, PEX5, PLS1, PNLIPRP2, PPM1G, PPP1R16B, PPP3CA, PRIM2, PRKG2, PRL, PRPF19, RAC2, RBBP8, SACK1D, SDCCAG8, SDHAF2, SKA1, SNAP25, SNX3, SPDL1, SPTAN1, STRADA, TICAM2, TMEM231, TMSB4X, UBE2C, UGT2A1, UQCR10

Column: 12864_2025_11364_MOESM1_ESM.xlsx-Table_S3-Unnamed_14
Genes (50): AKT3, ANG, ARPC5L, ATP1B3, BASP1, CAMK2D, CCNB1, CCNE2, CDK1, CDK5R1, CENPH, CLASP1, COX7A2L, CSNK2A2, CYP4A11, DPAGT1, DUSP10, DZIP3, EDNRB, GGT1, GPR68, IFT20, ITGB1BP1, KCTD1, KLHL13, MEF2A, MEF2C, MEN1, PDGFRA, PLS1, PRKAR2B, PRL, SDAD1, SDHAF2, SERPINF2, SKA1, SLAIN2, SLC12A1, SNAP25, SORCS3, SUCLG2, TICAM1, TMEM216, UBE2C, UNC119, VIM, VPS33B, WASF1, WNT2, YWHAE

Column: 12864_2025_11364_MOESM1_ESM.xlsx-Table_S3-Unnamed_15
Genes (45): ABR, ACVR1, ADCY2, ARPC3, ATG3, CAMK4, CAPZA2, CCNB1, CCNE2, CDK5R1, CENPH, CEP250, CHMP4A, COMP, CSNK1D, CYP1A1, DNM2, EDNRB, FSCN2, FYN, GAP43, HIF1A, IL13, KCNAB2, KLHL13, MAP2K3, PLIN5, PLK1, PPM1G, PRKAR2B, RASA1, RIPK1, RPE65, SDAD1, SLC6A4, SNAP29, STK40, SUCLA2, SYT1, TMEM216, TUBA8, UBE2E3, VAMP4, VIL1, WASF1

Column: 12864_2025_11364_MOESM1_ESM.xlsx-Table_S3-Unnamed_16
Genes (47): ADCY9, ARFIP2, ATP1B3, CAVIN3, CDK1, CENPH, CHMP4A, CNOT7, CSNK2A2, DNM2, DTNBP1, DUSP10, EHD1, ENDOG, ENTPD5, FHL3, GNAI1, GPR37L1, ITGB1BP1, KCTD1, MAP3K3, MDM4, MEF2A, MEN1, MICAL3, MMP13, NDUFAB1, ODAD3, PBLD, PIK3R1, PKIA, PLK1, PRKCH, PRKX, RASA1, SACK1D, SDC2, SERPINF1, SNAP29, SNW1, STRADA, TLR2, TMSB4X, TUBA8, UBE2C, UGT1A6, VIM

Column: 12864_2025_11364_MOESM1_ESM.xlsx-Table_S3-Unnamed_17
Genes (50): AKAP13, ANG, ANXA11, AP1M1, ARPC5L, ATP6V0D1, ATPAF2, CCNB1, CCNE2, CD14, CDC42EP2, CDK1, CDKN2D, CENPH, COX19, COX7A2L, CPAP, CRELD2, CSRP3, EIF2S2, EIF6, GNAQ, ITGB1BP1, KCNAB2, LCMT1, MACO1, MAPK8, MAPT, MMP13, MT3, NFKB1, NTM, PIK3R1, PKIA, PRL, RASA1, RBBP8, SDC2, SERPINF2, SKA1, SLC24A2, SNAP25, SNAP29, SNX3, TBC1D7, TBXAS1, TPP2, UBE2C, UQCR10, VIM

Column: 12864_2025_11364_MOESM1_ESM.xlsx-Table_S3-Unnamed_18
Genes (49): AKT3, ASF1A, ATP6V1D, BIRC5, CAPRIN1, CAPZB, CDC42EP2, CDK1, CDKN2D, CHMP4A, CNOT7, COLEC12, CRKL, CYP24A1, DPAGT1, DTNBP1, ENDOG, EYA2, FGF2, FHL3, GNAI2, KLHL13, MAPK8, MT3, NDUFAF6, OPRM1, PEX5, PRKACA, PSMB2, RAC2, RASA1, SACK1D, SCN1B, SERPINF2, SKA1, SLC36A2, SLC6A4, SRPX2, STRADA, STRAP, SUCLG2, TLR3, TMED10, TMSB4X, VIL1, VSNL1, WASF1, WDR74, YWHAE

Column: 12864_2025_11364_MOESM1_ESM.xlsx-Table_S3-Unnamed_19
Genes (49): ACSS2, ADCY9, ANAPC11, ANG, ASF1A, ATP9A, BIRC5, CAPN1, CAPZA2, CAPZB, CCNB1, CDC50A, CDK1, CDK5R1, CENPH, CFDP1, CPE, CSRP3, CYBA, DSTN, EHD1, F2, FECH, GUCY1A2, H2AX, HCST, HEXIM1, HMGB4, IKBKB, MAPK1, NEDD8, NFATC1, PHPT1, PLK1, RAB3C, RAPGEF2, RASA1, SDC2, SDHB, SKA1, SLC6A4, SNX3, STK40, TLR4, TTLL1, TUBA8, UBE2C, VIL1, VIM

Column: 12864_2025_11364_MOESM1_ESM.xlsx-Table_S3-Unnamed_20
Genes (46): ABCC9, ABR, ANAPC11, ARPC3, ATP1B3, BCL2, BPGM, CCNE2, CFAP20, CHMP4A, CPAP, DTNBP1, DYSF, EDNRB, FMO1, FSCN2, GPM6A, GTPBP8, HEXIM2, KLHL13, MAPT, MEF2C, MT3, MTA3, NAPB, OPRM1, PBLD, PDE5A, PDGFRB, PLCG1, PRPF19, RAC2, RPH3AL, RPS6KA4, SERPINF2, SNAP25, SS18L1, TMED10, TMSB4X, TNFAIP3, TYROBP, UBE2C, UNC119, UQCRB, VIL1, VIM

Column: 12864_2025_11364_MOESM1_ESM.xlsx-Table_S3-Unnamed_21
Genes (49): ARPC3, ARPC5L, ARPIN, ASF1A, ATF1, CCL2, CDC27, CDC50A, CDK5R1, CHUK, COX7A2L, CSNK1D, EIF6, F2, FHIP1B, FMO2, GDF10, GINS4, KCNAB2, KLRC1, LMO4, MAPK9, MDH1B, MEF2A, MEF2C, MT3, NAPG, NDUFAB1, NEDD8, NELL2, ODF1, PHPT1, PKIA, PLK1, PSMB2, PSMG2, PTPN11, RAP1B, SIRT7, SKA1, SLAIN2, SLC17A1, SLC6A4, SNW1, SNX3, SPDL1, SRC, USH1C, WASF1

Column: 12864_2025_11364_MOESM1_ESM.xlsx-Table_S3-Unnamed_22
Genes (44): AKT3, ANG, ANXA11, BPNT1, CAMK4, CDK5R1, CDKN2D, CEP41, COX19, CSNK1D, DNM2, DPAGT1, DTNBP1, FASTKD4, FYN, GABARAPL1, GTPBP8, ITGB1BP1, KIDINS220, MAP3K14, MAPT, MEF2C, MEN1, MICAL3, MSH2, MT3, PBLD, PLK1, PRKCB, PRPF19, SLAIN2, SLC28A1, SNAP25, SNX3, SRC, STC1, TFB1M, TMED10, UBE2C, UBE2N, UBE2S, VAMP4, WASF1, YBX1

Column: 12864_2025_11364_MOESM1_ESM.xlsx-Table_S3-Unnamed_23
Genes (47): ABCC1, AK1, AP3S2, ARFIP2, ARPC3, ARPC5L, CAPZA2, CAT, CAV1, CCNE2, CDKN2D, CHMP2B, CHMP4A, CREBBP, DUSP6, EFCC1, F2, FHIP1B, FRZB, GNAI1, GPR37L1, KCNQ3, KDR, MAPT, MEN1, MT3, NFKB1, NME7, NUDT21, PICK1, PIK3R1, PKIA, PRKACA, PRKCB, PTGIS, RAD9B, RASA1, RDH10, SKA1, SNAP25, SPDL1, STRADA, TRAF6, TUBA8, UBE2C, VIL1, WNT2

Column: 12864_2025_11364_MOESM1_ESM.xlsx-Table_S3-Unnamed_24
Genes (48): ABR, ANAPC11, AP1M1, ATL1, ATP6V1A, ATPAF2, AVPR2, BAD, BANP, CAPZA2, CAPZB, CIB1, CPE, CRKL, DDB1, DNM2, EIF6, FGF2, FHL3, FYN, GUCY1A1, HOPX, IFT20, ITGB1BP1, MAPK1, MAPT, NANOG, NCALD, NDUFS4, OBSCN, PBLD, PLK1, PRPF19, RASA1, RHOF, RPS6KA5, SCN1B, SDHB, SKA1, SLAIN2, STRAP, SYT1, TBCA, TBCD, THAP5, TMSB4X, UBE2C, UGDH

Column: 12864_2025_11364_MOESM1_ESM.xlsx-Table_S3-Unnamed_25
Genes (46): ARPC5L, ASF1A, ATP10A, CAV1, CAVIN3, CDC50A, CDK5R1, CDKN2D, CEP120, CIB1, COX7A2L, CROT, CSNK1D, CSRP3, DCTN6, DPAGT1, ENAH, FOXP1, GH1, GNAI1, GNAT1, GPR37L1, GSTP1, IKBKB, ITGB1BP1, LCMT1, MAPK1, MAPK8, MMP13, NDUFAF6, NFATC1, PKIA, PLK1, PPP3CA, RANBP1, SCN1B, SIGMAR1, SNAP25, SRR, STRN3, SUCLG1, TMSB4X, VAMP4, VIL1, WASL, ZNHIT1

Column: 12864_2025_11364_MOESM1_ESM.xlsx-Table_S3-Unnamed_26
Genes (45): ADCY9, ADH4, AFAP1L2, ANAPC11, ANG, ANXA11, AP3B1, ARPC1A, ATP2C1, ATR, CAMK2G, CAPZA2, CDC42EP2, CDK1, CHMP2B, CIB1, CITED2, COX7A2L, CYBA, DNM2, DPPA3, DYNC1I1, GABARAPL1, IFT20, KCNIP4, KNL1, LIF, MAP2K4, MAPK1, MAPT, MEF2A, MT3, NRXN3, PDHB, PIK3R1, PSMD11, RAPGEF2, RASA1, RHOF, SCARB1, SNX24, SPDL1, UQCRB, WASF1, ZFYVE27

Column: 12864_2025_11364_MOESM1_ESM.xlsx-Table_S3-Unnamed_27
Genes (47): ABR, AKT1S1, ANG, AP1M1, ARFIP2, ARPC3, ARPIN, ATPAF2, CAPZB, CCNT1, CDKN2D, CEP120, CFAP20, CHMP4A, COG7, CYP4A11, DSTN, EHD1, GATA3, IL4, LYST, MDH1B, MYO10, MYO5B, NANOG, PGM1, PLCG1, PRKCSH, PRKX, PRPF19, PSMG2, RAC2, RAD9B, RAPGEF2, RPA3, SCN1B, SIRT7, SNAP25, SPSB2, TMEM106B, TMSB4X, TUBA8, VAPA, VIL1, VIM, WASF1, WNT2

Column: 12864_2025_11364_MOESM1_ESM.xlsx-Table_S3-Unnamed_28
Genes (44): ANAPC11, ANG, AP1M1, AP1M2, AP3D1, ATL1, ATP1A2, ATP2C1, ATP8A1, BCL2, CDK5R1, COX7A2L, CPE, CYP39A1, DUSP6, EIF6, FGF2, GAP43, GTPBP8, HPGD, IFT20, MEN1, MSH2, MYL12B, MZT2B, NAPB, NDUFAF6, NRXN3, NUDT21, OGFOD1, PHPT1, PIK3R1, POMC, PPP1R16B, PRKACA, RASA1, RBPJ, SACK1D, SDC2, SDCCAG8, SNW1, SS18L1, TMSB4X, USP37

Column: 12864_2025_11364_MOESM1_ESM.xlsx-Table_S3-Unnamed_29
Genes (43): ABCC8, APP, ARFIP2, ARPC5L, BLCAP, CDC42EP2, CDK5R1, CIB1, CLASP1, CSNK1D, CSNK2A2, DDX39B, DSTN, EDA, FASTKD4, FECH, FGF2, FSCN2, GSS, HERC2, LIF, MAPT, MDH2, MGST1, MMP20, OPRM1, PRKAR2B, PTPN11, RAP1B, RAPGEF2, RASGRP2, RHOT1, RILPL2, SKA1, SNX17, SNX24, SPDL1, SRC, SS18L1, TMED10, TUBA8, UBE2C, WASF1

Column: 12864_2025_11364_MOESM1_ESM.xlsx-Table_S3-Unnamed_30
Genes (46): ARPIN, ASF1A, ATG3, CAPZB, CAT, CDC42EP2, CDK5R1, CSNK1D, CSNK2A2, DDB1, DPYSL2, DTNBP1, ERAP1, FAIM2, FBLN5, FHIP1B, GADD45A, GATA3, GPM6A, ITGB1BP1, KDM8, KLHL13, KNL1, LSM14A, LYST, MAP2K7, MEF2A, NFATC1, NUP155, PDPK1, PDXP, PRKCI, PTGES3, PTGS1, RAPGEF2, RBL1, RPH3AL, SLAIN2, SNX3, SPICE1, STK4, TUBA8, UBE2C, VAMP4, WASL, ZFYVE27

Column: 12864_2025_11364_MOESM1_ESM.xlsx-Table_S3-Unnamed_31
Genes (45): ANAPC11, ANG, ARFIP2, ARPC3, ASF1A, ATP6V0A2, ATP9B, BIRC5, CALM1, CAPZB, CASR, CCNT1, CEP41, COMT, COX19, CPE, CSNK1D, DNM2, DNMT1, DPYSL2, FRZB, GABARAPL1, LIN7A, MAPK1, MEF2C, MYO10, NDUFS4, NFE2, NRXN3, NTF3, PBLD, PCID2, PJA2, PLK1, PRKAR2B, RAD51, RPA3, SCO2, SIRT7, SS18L1, STEAP3, TBC1D31, VAMP4, VIL1, VIM

Column: 12864_2025_11364_MOESM1_ESM.xlsx-Table_S3-Unnamed_32
Genes (43): ABCA9, ANG, ANPEP, APP, ARHGEF3, ARPIN, ASNS, ATP2C1, BAD, BIRC5, CDC27, CDC42EP2, CDKN2B, CFAP20, CHMP2B, CIMAP3, CSRP3, F2, GNAT1, IL5, ITGB1BP1, MAPT, MEF2C, MTM1, NAPG, NME7, PAPSS1, POLD3, PPP3CA, PRKCSH, PSMB2, RASA1, RITA1, SCO2, SDCCAG8, SIRT7, SNX17, SPDL1, SRR, SUCLG1, TRIP12, UBE2C, VIL1

Column: 12864_2025_11364_MOESM1_ESM.xlsx-Table_S3-Unnamed_33
Genes (45): ACSM1, AGTR1, ANAPC7, AP1M1, ARPC5L, ASF1A, ATP8A1, ATPAF2, BTC, CAPZB, CDC27, CLASP1, CUL3, CYBA, DNAJC2, DPYSL2, DYSF, F9, FGF2, FSCN2, FYN, GAP43, GTPBP8, HEPACAM, INSL3, LIF, MAPT, NR2F2, ODAD3, PDHB, PDXP, PICK1, PLCG1, PLK1, PRKAR2B, PRPF19, RAB11A, SCARB1, SCN1B, SLC20A2, SPDL1, TBCA, VAPA, YWHAH, ZNF274

Column: 12864_2025_11364_MOESM1_ESM.xlsx-Table_S3-Unnamed_34
Genes (44): ACSS1, AP2A1, ARPIN, CD81, DYNC2H1, FSCN2, GABARAPL1, GABRA6, GATA3, GPR37L1, KIT, LPO, LUC7L3, MAPK11, MEF2C, MYO10, NDUFAF6, NME7, NTF3, ODAD3, PEX5, PGM1, PICK1, PIK3C2B, PKD2, PPP3CA, PRKACA, PRKCSH, PRPF19, PSMC1, PSMG2, PTTG1, RBL1, RPH3AL, SDC2, SEC61A2, SPDL1, TBCD, TMEM231, TMSB4X, TTLL1, USP37, ZBTB18, ZFYVE27

Column: 12864_2025_11364_MOESM1_ESM.xlsx-Table_S3-Unnamed_35
Genes (42): ADRA2B, ANG, ATP6V1D, BRAF, BTBD9, CAPN3, CRTC2, CSNK2A2, DDB1, EDA, ENPP2, EPHB3, GABRA2, GAPDHS, GGT7, HIF1A, MAPT, MCF2, MGST1, MIS18A, MX1, NABP1, NR2F2, NUDT21, PDE5A, PDGFA, PDXP, PEX5, POLR3A, PRKAR2B, PRKCSH, PRPF19, PSMD11, PSMD9, RHOF, SCN1B, SNAP25, SNX3, TBC1D7, TMEM231, VIM, WASL

Column: 12864_2025_11364_MOESM1_ESM.xlsx-Table_S3-Unnamed_36
Genes (40): ARPC3, ARPIN, BANP, BIRC5, BYSL, CCNA2, CDC42EP2, CIB1, CSNK1D, EHD1, EMP2, FKBP4, GATA3, KDM8, KNG1, LIF, LINGO1, LYST, MAP1LC3A, MEF2A, MGST2, MIS18A, MT3, MYL2, NAPG, PDGFA, PDXP, PKIA, POLD3, POMC, PRDM6, PRPF19, SCN1B, SH2B1, SLC38A3, STRAP, TBC1D7, TMEM231, TPPP3, UBE2C

Column: 12864_2025_11364_MOESM1_ESM.xlsx-Table_S3-Unnamed_37
Genes (41): ANAPC7, ANKRD54, ARHGAP1, ARPC1A, ARPIN, BTRC, CAPZB, CCNA2, CDK5R1, CIB1, CLEC3B, CPE, FECH, FOXP1, FSCN2, GAP43, GATA3, HEPACAM, HOMER1, IGF1R, ITGAL, ITGB1BP1, JAKMIP1, LIF, MDH2, MYO10, NASP, NDUFS4, PAX6, PIK3R1, PLK1, PSMD11, RAC1, RAD51, RASA1, SLAIN2, SLCO4C1, TIAM1, UGT2B10, VIL1, ZNF274

Column: 12864_2025_11364_MOESM1_ESM.xlsx-Table_S3-Unnamed_38
Genes (40): ACTG1, ADRA2B, ARFIP2, ARPC5L, ATP2C1, BIRC5, CABP2, CAPN3, CASR, COG7, DRC1, EPHB1, FECH, FKBP4, GPM6A, IGF1R, ITGB1BP1, KLRD1, LCMT1, LMO4, MCM3, MEF2A, NFATC1, NFE2, NRXN3, NTF3, NUDT21, PKD2, PPP3CA, PRKCB, PRKCI, PRR5L, PTGES3, RAD1, RAPGEF2, SLC22A9, SLC2A12, SRR, VAMP4, YWHAG

Column: 12864_2025_11364_MOESM1_ESM.xlsx-Table_S3-Unnamed_39
Genes (40): ABR, ANAPC5, AP1M2, APOA1, CDK5R1, CHRM3, CRPPA, CYBA, DSTN, EMP2, F2RL1, FKBP4, GNAI1, GSTP1, GTF2I, H4C4, IFT20, KCTD19, LCMT1, MDM4, MTUS1, MYL12A, NAPB, NUP155, PDGFC, PDXP, RALB, RASA1, SCARB1, SCO2, SDC2, SLAIN2, SLC39A12, SLC9A9, SS18L1, STX7, TMEM100, TMEM231, TP73, UBE2S

Column: 12864_2025_11364_MOESM1_ESM.xlsx-Table_S3-Unnamed_40
Genes (37): APOC3, APP, ARPC3, ATG5, BRAF, CDC27, CDC42EP2, CDK5R1, CEP41, CFL2, CIB1, COX19, CSRP3, CYB561, E2F4, FECH, FHL3, FOXP1, GABARAPL2, GNAI1, IFIT2, ISG15, KIDINS220, NME7, OPRM1, PDXP, PEX5, PICK1, PIK3CB, POT1, RAC1, RPH3AL, S100A7, SFRP5, SLC6A7, TPM3, VAMP4

Column: 12864_2025_11364_MOESM1_ESM.xlsx-Table_S3-Unnamed_41
Genes (37): ACTG1, ANG, ATP6V0D2, BIRC5, CDC27, CDC50A, CIB1, CLTC, CRTC2, CSRP3, DPYSL2, DRC1, IFIT3, MAPK1, MEF2A, MEF2C, MFGE8, NEFL, PAX6, PGAM2, PLCG1, PPIH, PRKCQ, PRPF19, PSMC1, PSMG2, PTTG1, RASA1, RDX, SLC39A12, SLU7, SNX3, STRAP, TBCD, TMEM231, VIL1, WASL

Column: 12864_2025_11364_MOESM1_ESM.xlsx-Table_S3-Unnamed_42
Genes (35): ANAPC11, ARFIP2, ARPC3, ATF1, ATP9B, ATPAF2, CAPZB, CDK5R1, CDK7, CFL1, CFL2, DCTN6, EDA, FKBP4, FKBP6, FYN, GRB7, HEPACAM, LDHA, MT3, MYL12A, NANOG, NAPG, NTF3, PGK1, PKIA, PSMG2, RASGRP2, RPS6KA5, SDHAF2, SLAIN2, TBCA, UBE2L3, WASL, YWHAG

Column: 12864_2025_11364_MOESM1_ESM.xlsx-Table_S3-Unnamed_43
Genes (36): AFAP1L2, AK1, ARPC1A, ATP6V0A2, BCCIP, CFTR, CSRP3, DNM2, F2, F2RL1, GPM6A, IL5, ITGB1BP1, KLHL13, MAPT, MDH1, MIS18A, MSH2, NEFL, ODAD3, OGFOD1, PICK1, PIK3R1, PLK1, PRKCSH, PSMD11, PTTG1, RBPJ, SAR1A, SIRT7, SLC39A12, SYTL2, TMEM216, VAMP4, VIM, VPS29

Column: 12864_2025_11364_MOESM1_ESM.xlsx-Table_S3-Unnamed_44
Genes (35): ARPC1A, BIRC5, CAT, CCNA2, CCNG1, CDC42EP2, CDK5R1, CFL2, CRPPA, CSNK1D, F2, FBLN5, GPD2, IKBKB, ITGB1BP1, KIT, LIF, NANOG, NDUFAF6, NME7, PCID2, PLA2R1, PRKCG, PSMB7, RAB28, RASA1, SCN1B, SLC43A2, SNAP25, SNCA, SOCS5, SPDL1, TXNIP, VAMP4, WASL

Column: 12864_2025_11364_MOESM1_ESM.xlsx-Table_S3-Unnamed_45
Genes (33): APP, ARPC5L, ATG5, ATP9B, ATPAF2, BTRC, CALB2, CAND1, CAPZB, CCNG1, CCNT1, CEP41, CIB1, CLTC, COG7, DDB1, FBXO8, GATA3, GTPBP8, IGF1R, KCTD5, MEF2C, MGST1, MIS18A, NTF3, NUP62, NXN, PIK3CB, PLCB1, PPIF, PRPF19, TIAM2, UBE2E2

Column: 12864_2025_11364_MOESM1_ESM.xlsx-Table_S3-Unnamed_46
Genes (33): ACOX1, ACTN3, AP1M2, ARPC1A, ATL1, BABAM2, CAV1, CCNA2, CD44, CSK, CSRP3, DDB1, DUSP6, F2, GNGT1, LSM14A, MAPT, MCM3, MEF2C, MGST1, PKIA, PLCB1, RAB3C, RAC2, RAPGEF2, S100A10, SLCO3A1, SPICE1, TCAP, TRIO, USP37, VIL1, WNT10A
